Gene lists read by software from the paper's tables and supplementary files (Rummagene). Names were converted to human gene symbols, whatever the organism studied; row order is not kept.

Genes (5): IL5, IL6, CCL2, CXCL10, IL9
Column: v1.xml-Table_1-Analyte

Genes (7): IL17A, IL6, IL9, CCL2, IL13, IL10, CXCL10
Column: v1.xml-Table_2-Analyte

Paper: PMC10106404
